Paper: PMC5422465
Gene lists read by software from the paper's tables and supplementary files (Rummagene). Names were converted to human gene symbols, whatever the organism studied; row order is not kept.

Column: fnmol-10-00135.nxml--Gene_s_affected
Caption: that affect the post-transcriptional modifications that occur in certain residues of the tRNA (Figure **1**)  Transfer RNA (tRNA) modifications, genes affected and their associated neurological disordersTRMT1FTSJ1NSUN2PUS3ADAT3IKBKAP, ELP2, ELP3, ELP4TGTWDR4
Genes (6): TRMT1, FTSJ1, ADAT3, PUS3, NSUN2, WDR4
